Paper: PMC6675628 (part 3 of 7)
Source: Rummagene, which extracts columns of genes from supplementary tables. Genes are given as human symbols even where the study used another organism, and not in the table's order.

Column: NIHMS1525286-supplement-Sup_Table_4.xlsx-G4-2-Unnamed_0
Caption: both tumor cell clusters, and non-tumor cell clusters (i.e., endothelium, monocytes/microglia, lymphocytes) (Extended Figure-6, **Supplementary Table 4**)
Genes (1642): CORO1A TSLIG2 MAML3 SPOCK1 HCST H2AJ TYMP HACD3 VCF1 ATP5ME PRDX3 STAT3 LRRC38 GNG13 LYZ PLXDC2 RPL22L1 SMS ZDHHC4 AXL XRCC2 CD300A MLF1 GPR137B GPATCH8 TPMT C9orf72 CPM RTN1 SMIM7 FAM114A1 LAPTM4B MEF2C NIPBL ISOC1 CEBPB SDCBP2 CNBP FHL1 YWHAZ PPP1CB NBEAL1 IGSF6 SLC44A1 CDC42SE1 TMEM11 PSMD14 DIRAS3 CDK19 MPC1 TTC9B ANAPC16 CD163 NUSAP1 H1-4 SCPEP1 COX7B SACK1D ARPC2 CEP97 ASTN2 CASP1 PRIM1 RHOB CPAP OSBPL1A SH3GL3 TLN1 SELENOP POLE4 PLEKHB2 ENGASE AKAP7 BUB1B RDX LAMP2 STMN4 NDUFAF3 GNAI2 RNH1 PSMG2 LTN1 RCVRN IER2 NNAT ARHGAP11B ZNF844 MAGEH1 ORMDL1 IRF3 PRR11 COMMD6 ZNF622 ORC6 CDCA4 FOSL2 VMP1 CLEC2B CALHM6 DNAJC3 ZNF830 ARMCX1 SCLT1 ARRB2 SPP1 ARL5A OSTF1 MTSS1 MAFF PARPBP TRIM24 PLTP KHDRBS3 MESP1 SERPINF1 WDR45B LCORL GPSM2 BAZ1B NRL RHEB MEIOC TMA7 CCND2 SET ECHS1 PRDM1 RNF187 TRAK2 ZSWIM6 TBCA RAN DEPDC1B ATP5MG MRPL33 EIF3G UBL3 CAST CALR FSTL5 TALDO1 PPP1CA DNAJB4 FOXP2 SORBS2 NDUFB3 ATP6V1G2 SRGAP3 ACOT7 USP22 MALSU1 INTU GADD45A TCP11 SMPDL3A PTGS2 HIRIP3 CYRIB GOSR1 CRY1 ATCAY TMEM244 DBF4 COX5A SYNJ2BP CTSC TENT4B QKI PPP1R11 MOK LAMTOR4 FXR1 PRCD RND3 PYCARD MGME1 NOP10 SS18L2 MTNAP1 CYCS SMC3 KBTBD2 H1-3 TMEM219 CPVL RALGPS2 RILPL2 CALM3 CALCOCO2 TMEM165 APLP2 HCLS1 DST PTPRZ1 LAPTM4A HIGD2A KIF11 JPT1 SH3BGRL FAM241A ARF4 TSPYL4 ID1 APBA2 NME3 ARC NDUFC1 LAMTOR5 GNAO1 MAPT SRSF5 HNRNPU IFTAP MSN DNAJB14 IQGAP1 CCL3 ANP32B TNFAIP3 IFI6 SLCO2B1 ACTG1 RPL41 SLTM SRSF1 LIG1 PIGP ZNF44 ERP29 CA4 TCEAL6 POMP GOLGA4 CAPZA1 FEZ1 GNG7 KCNJ2 ELOVL4 NAMPT SLC38A2 CMPK1 C6orf62 CEP78 TACC1 CHURC1 WTAP CPEB4 FOXN4 ATP5F1A SPG21 C1orf52 SCP2 DDOST IGSF10 RGS1 NUCB1 BUB3 SERPINB1 TUBB SOX11 LRRN3 LAPTM5 ANKS1B TCF4 PCBP4 GABARAPL1 MED10 PPP2R1A SRRM3 NR3C1 EVL CDO1 TRMT112 MAP9 H2AX CLIC1 CKAP2 RAD51AP1 G2E3 ERP44 HIF1A ARPC4 ATRX PBK CEP135 RPL22 COPS7A DOK5 TGFBI RELN TMEM14C TNPO1 HLA-DMA CD47 HBEGF NDUFB1 PHACTR2 SETD2 IGFBP5 CHD2 HMMR CDC42 NDN NLRP1 LENG8 DHRS7 ATF4 NUDT16 BEX3 DDX39A JADE1 RPL17 PPP1R10 CNGA1 C3 NABP1 SP100 PCBP2 CIP2A RGS12 HOOK1 ADAM28 CNTLN NRXN1 DCTN3 EIF4E TIMM17B MSR1 BLCAP GMFG TMSB15A ODC1 COQ10B PTPRD FAM114A2 SUZ12 ZC3HAV1 ATXN7L3B KIF5B SEZ6L PTMS SLIRP FBXO8 CHTOP RAP1A CCRL2 PPT1 DYNC2I2 PNMA1 LCP1 YY1 PJA2 ARHGAP11A PHF19 CIRBP IFI27L2 SNAP23 SETBP1 SYNE1 MYT1L PCDHGA12 DDX18 YTHDC1 TMSB10 RBM25 RPS15 NR1D2 SEC14L1 PDS5A NRXN2 SMAD1 TAC1 TMX3 PHIP RPRM NR1D1 GNB3 CLIP1 PPP3CA RNASEH2A LRRFIP1 NAP1L3 TIAM1 LRPAP1 MKRN1 BRD8 PRKACB FNBP1 RASL11B TACC3 CLU CRYBG3 ANXA2 ANKRD12 FNIP2 MTDH BRI3 NEK2 TROAP CD55 KIF18A CELF5 GAP43 SLA SAMSN1 ENAH PSME1 PIMREG NUPR1 FOXN3 ELAVL3 ENTPD1 NUDT4 GET1 OS9 SFT2D1 RFC2 BRIP1 FAAP20 HNRNPR DNASE2 SNX5 BIRC5 CD164 FRRS1L CCDC88A CCNDBP1 HLA-E ING3 TAOK1 PPP2R2B FCGR2A MXD1 IGFBP2 MIF ASPM GPR155 HPS4 CLSTN1 DPM1 SH3GL2 C1QC DTL SHCBP1 IL1B SND1 DDX3Y MAP7 SPCS1 BCAP31 THSD7A ELL2 SDHB ATAD2 TFDP2 TWIST1 NISCH H2BC21 BBLN SLC25A3 CCNG2 RIC3 SUPT20H EIF3H ARL4C EVI2B ADIPOR1 TMEM256 DZIP3 CEP70 DDX21 CCT3 TRAPPC3 CTBS SPAG16 C1QBP CSRNP3 NCAPG2 C17orf67 PSMA1 LSP1 GLIPR1 VAPA CAP1 NDC80 NSG2 RFC3 TBXAS1 ELSPBP1 TUBB2A CEP152 ACLY TMED9 MRPS18B CENPA RGS10 LY6E POLR2L NAP1L5 EVI2A MAP2 CADPS INSM1 MNS1 TMEM50A GPM6B RORA RAX2 USH2A PPP4C PDC MDK EFHC1 BTBD8 LMNB1 TM2D3 CENPN NRP2 WDR13 MORF4L1 RNF150 PIK3R1 EID2B IFNGR1 CLUL1 CDC37 GPBP1 STMN2 AKIRIN1 CCPG1 KCNH6 PLK1 GRN BLVRB LAP3 CACNA2D1 BCAS2 ENC1 EIF4B TRA2A SLC2A3 CD74 HLA-DQA1 KIF4A SPDL1 TFRC PPP1R2 PDE6G ALOX5AP OXLD1 SEZ6L2 AZI2 RAD21 CHMP2B TMEM230 SMC4 C1orf54 IRF2BPL NCAPH SCG2 NFE2L2 PCP4 TMEM123 USP12 B3GAT2 KMT2E MIMS1 ZNF462 PPP1R9A SUCLA2 UCP2 DRAM2 RFWD3 MGAT1 TNF MCM3 CENPL RTBDN BAG1 GSTM3 IFI16 SLC40A1 SSR3 CRABP2 KNL1 FBLN1 KLF9 CELF4 PIM1 VAMP8 ARID1A CBX6 MS4A7 AK1 FRMD4B USP11 FAU ADM ARL13B DUSP12 ECH1 ATP6AP1 SMARCA1 MOAP1 CENPE HSD17B11 DPP7 PILRA ZWINT ZNF91 BIRC3 TMEM176A BCL2A1 NDE1 PDIA6 SKAP2 STX4 P4HB ETS2 PHF20L1 CROT KIF23 CCT5 ACP5 SH3BP5 TSPO RSBN1L RIMS2 CC2D2A NCAPG YBX3 CBX3 CNGB1 H2BC5 CXCL3 PLSCR1 TTC8 TERF2IP NAA38 NOP53 CIT HES1 ATP2B1 FSCN1 MGAT4A DGUOK TMEM237 ENSA RHO ELOB OSTC CDKL3 PTTG1IP RTCA CFAP97 SNX33 ARF3 GLRX AKIRIN2 CKS1B MSI2 C19orf53 RHOA ZNF106 MAP4K4 CXXC5 GDI2 RGCC BUD31 PDCD4 ACHE HINT1 UFL1 FGF14 GGCT CCDC85B VSIR NOAZFP POLD4 HLA-DRA TENT5A DGKE BUB1 RMI2 PHF3 ELF1 PRPSAP1 SDS PURA CDKN1A CPNE6 CKAP2L NBPF1 RDH12 CADM2 ABCA1 SH3KBP1 IVNS1ABP GADD45G ZNF43 BEX5 NDUFB5 LYRM1 PRELID3B TMEM9B METTL23 CELF2 UNG ATP6V1B2 SNX2 CASP4 C11orf58 BRCA2 SAP18 GARRE1 CDK5RAP2 GPR183 TMEM59L IFITM3 PSPC1 UBE2B COX14 EZH1 CSRP2 APOC1 SYT1 HIGD1A XTBD1 PTPRR VDAC2 TMEM59 SKIL CARD16 RTKN2 LAMTOR2 SSR4 ATP5MC1 PRDX6 PTMA CDKN3 DAZAP2 ARL6IP5 OCIAD1 SNRPD2 LAIR1 CD86 MAP3K8 RSPO3 CSF2RA PODXL2 UBL5 SRCIN1 PDE4B NDUFB11 CTSD GSPT1 TUSC3 MRPL54 FAM3C TSPAN7 KIF20A P4HA1 SYPL1 GTF3A S100A11 CWC15 LGALS3 NINJ1 CEP41 MAP1B STX3 SPC25 HEXA TMEM38B GNG2 SCML1 CDCA8 RASGEF1B ATP5F1B SYNGR2 GSTO1 TOP1 SPINK4 SNCAIP KIF22 KNSTRN UBE2H MCM5 RGS17 RFK RAB1A N4BP2 KMT5A TLCD3B SPOCK2 GHITM SLC35H1 NUDCD2 GPR162 CCDC34 ABLIM1 C17orf58 PDCD2 CFLAR MPP4 SNU13 APP TYROBP ASS1 GAS2L3 PKM UGCG YPEL5 NRN1 NPC2 DPYSL2 MFSD1 CREM ATP5MJ CHGA AURKA NCOA4 GAA LMO7 ISG15 ENO2 TMEM208 OGFOD1 DYNLT3 SSBP3 ENY2 SOBP BRCA1 BMERB1 VDAC1 NENF PAK1IP1 KRT19 MAP1LC3A CAMK2G SCOC HMOX1 FGFR1OP2 TMX4 MPHOSPH9 RBFOX1 SPATS2L SMCHD1 MEF2A CXCR4 TUBA1A AP2M1 KDM6B CTTNBP2 EIF3K ZNF385A AKR1A1 HMGN2 DYNLL2 ESCO2 ACTB HNRNPH2 TANK ATP5IF1 SPCS3 PDE6H HDAC9 CSTA MRLN LIMS1 TBR1 PATJ RPN2 CAMK1D SIVA1 GPSM3 UGP2 RIT2 TSPAN14 CD59 TRAPPC1 ISCU TMBIM6 TMED2 ARMCX3 RPS6KA5 PRC1 FAM111A TGOLN2 NALF1 NFKB1 KIF5A NKAPL NFIB PLXDC1 MXD3 ARPC1B RTRAF LY6H ZNF875 CBX5 LMAN2 TTK ANXA5 HLA-DQB1 NKIRAS2 PNMT CHRM3 RCAN3 ACYP1 ARID5B VTN EID1 MDH1 GEM PFKFB3 LGMN HLA-DPB1 CCNA2 IL13RA2 NDUFS7 COXFA4 GLA CDCA2 RUFY3 CREBRF WDR76 APRT MAP3K2 CFD RRM1 TTC19 SELENOW LRIF1 ACSL6 CD83 PEA15 CXCL2 IFI30 PGRMC2 SELENOH CDKN2C SLC25A4 PPID IRF1 USP3 ZNF711 DLGAP5 ABL2 PTPRE MOCS2 NANS TECPR1 TMEM147 GRM8 TSG101 POLR1G KIF14 BEX2 CUX1 ATP6V1F MAPDA NCAPD2 KRAS MBNL2 ARB2A NDRG2 VKORC1 PCNP CPNE3 C1GALT1 CDKN1B RACGAP1 CD68 NDUFB2 NFKBID CD99 PGK1 LYN RIMKLB ATP5MK ATP1B2 ARF1 NICOL1 SRI H3-3B CLIP3 DAP3 UFC1 SLC16A3 IRS2 CAPG CTSS SLITRK6 SAG WDR11 SYAP1 UQCRH RNF13 SNRPB AKAP12 SUB1 CDC6 GPR34 TOPORS TAF15 CDK14 DDT DDRGK1 CYP2E1 ARL6IP4 YME1L1 DPP6 C5AR1 LHFPL6 FAM171B DIAPH3 HES4 TSEN34 ANLN CRADD IFITM2 LPAR6 FXYD6 RAB2A HYLS1 TMEM178A SOX9 KIF21A KIF1A TPM3 FBXO2 MT1X TAX1BP1 REEP5 MKI67 ERG28 NME7 YWHAG CNPY2 HEXB C1orf162 DNPH1 FANCI VRK1 PCM1 CLCN4 ADORA3 MLEC EN2 ARHGDIB RNF145 AUP1 ARHGAP29 COX17 TAF1D CXADR VPS29 TXN ZBTB38 SPI1 PMP22 UBE2L6 ACTR3 CD37 DARS1 DDX3X MARCKSL1 ACSL1 EIF4A2 ST13 UFM1 EI24 EIF6 CAMK2N1 SUN2 ETFA RNF181 PSMC3IP TCEAL4 LMNB2 TNRC6C HSPA4L BZW1 MOB1A PPP1R12A MRPL40 CNDP2 AKR1B10 FZD1 JAK1 CNPY3 CHMP4B HMGN3 SSR2 ENDOG CCP110 PMAIP1 ODF2L NOL3 LRRC23 JMJD1C KTN1 IFNGR2 SELENOM POLR3GL CNIH4 ROM1 TMEM233 TOMM20 PPIL1 KLF4 PPFIA2 APOE RAB20 CKB RRAGA PDIA3 ANP32A GJC1 SLC39A10 EIF1B KCTD12 CYTIP ATP6V1E1 SGO1 CXCL8 CD14 MELK NFIX CENPH SH3GLB1 DYNC2I1 SRGN DENND11 SST DDX55 ATP13A3 LY96 IDS KIF5C H2BC12 UBE2R2 DLX5 CHN2 MBNL1 TCEAL3 TCERG1 DCAF7 DNAJC2 RXRG PTPN13 DNAJB11 TBCB MTHFD2 SNCB DPYSL3 RASSF4 USP1 CEBPD SAP30 MKNK2 SERINC1 DDB1 FAM50B MICOS13 RAB14 ATAD5 DCXR MAOA GNB1 MESD UQCC5 BST2 NMU UBE2D2 CLPTM1L TXNDC12 SYNE2 BRINP1 EIF2S2 TM2D1 ARHGAP5 GNGT1 IFT20 ZNG1A NUDT11 PRDX2 NFIA WEE1 C1D SERPINA1 NTM CSRNP1 CKLF RAB5A TIMP2 PDE4DIP HSPA9 TCEAL2 DEPDC1 ATP6V1H MCM6 UQCC2 MRFAP1L1 SMARCA2 LAMP1 TMEM121 GTSE1 IMPG1 CADM3 PLAUR MACROD2 BCL2L1 RBMX PABPC4 GSN IFI27 GET3 NSD2 NTRK3 CDT1 ATP5PB FCGRT ATP6AP2 MAK FABP7 LPCAT1 HP1BP3 TNFAIP2 PSMC3 SYF2 BLOC1S1 PSD3 MERTK LIPA MKKS ZC3H13 CTSB CNP IRF8 RPL36AL NDRG4 EMC7 GSG1 HELLS BHLHE22 PRUNE2 IMPDH1 FAM177A1 TIMP1 PIK3IP1 GPX4 CTSF RSRC2 VDAC3 NSA2 COPZ1 CIPC CENPK CCDC181 FBXO9 LY86 ELOC RRBP1 MMD OIP5 CLEC7A KTI12 ZNF326 ITGB2 COXFA4L3 SNX10 MAP4 RNASET2 SYCP1 KLF2 TAF7 EMP3 LSM3 GMNN TSR2 SRSF2 PDK4 GNB5 ZMYM1 COX4I1 ZNF273 PRPH2 COPS8 BNIP3L PRR13 MS4A6A CPLX3 VCAN H2AC20 ASPHD1 SLC8A1 CTNNB1 CCDC47 GNAT1 ARL4D CENPC AURKB ELAVL4 APOC2 ETF1 UBE2E3 GRIA2 RBIS FKBP1A GOLIM4 ALDOA CA10 ARHGAP18 ARID2 CKAP5 ILF2 PCBD1 DCX NAXE CCAR1 UBE2C WAC PHAX ATP5MC3 JARID2 LILRB4 PTPRC SYT11 KIFAP3 SMIM30 TPX2 NKRF SLC7A7 MSMO1 TSPAN5 DUSP2 DAB1 FAM133B SEMA4D CLSPN RABGAP1L CD53 C15orf61 STK17A BAX CLOCK TMOD2 HDGF UTP6 SF3B1 CCNB1 TMEM132B GPNMB BARHL1 BLOC1S2 KIF3A MAML2 CNIH1 DNAJC15 FCER1G DICER1 PCBP1 MPC2 MLLT11 RABAC1 SOCS3 DAXX HJURP SELENOT NOL7 MTERF2 S100A4 COX8A ADD3 RNASE1 SLC25A33 HLA-DRB5 PSRC1 BEX4 CTSZ AIPL1 SLC25A52 GRINA STAMBP ZNF706 UBXN4 MATR3 NHP2 SOX4 OGFRL1 CANX TRIM44 RNF130 GABARAPL2 NDUFA5 SLC1A3 UBE2K BCLAF1 NEUROG1 RNF7 MTPN WASF2 SRSF3 XPO1 COMT ABCA5 ECT2 NFKBIZ PRKCB FKBP2 PSME2 EPS8 BMP7 DCBLD2 ESYT2 CXCL16 SLFN13 LAMTOR1 CCDC18 NPL TRPM3 SAR1A RAB7A TKT ATP6V0A1 NUF2 ATP5PD PHACTR1 CD81 SMC1A CBX1 KIF15 CSF1R DTYMK IFT57 DMAC1 CCL3L1 UBE2D3 TCEAL1 HADHA NUCLEOLIN MICOS10 FAM111B UBXN1 SPAG5 CISD2 RP1 TK1 BTG3 SNX31 CNRIP1 REXO4 SFPQ KLC1 MT3 PHYHIPL WDR54 MNDA CCL4 CIB1 C3AR1 TULP1 PEBP1 AMD1 CHMP4A CENPM RHOG IMPG2 MGST2 C1QA MS4A4A RAD23A LBR TYMS LYPLA1 IFT25 UQCRB DRAXIN FXYD5 PCBP3 CCNT1 TPP1 PDE6A SLC22A17 ZFP36L1 MRFAP1 ICAM1 NOSIP HLA-DMB ALKBH7 ZRANB2 NFKBIE ACTR2 AGAP1 PSMC4 MAZ CD44 PRNP DNAJB9 RAB3IP FYB1 PTPN2 NACA COPE KIFC1 AAK1 SCN3B CCNB2 CCT6A RSL1D1 TAGLN2 FAM162A DSN1 CNTRL CEBPZ HAVCR2 HIKESHI IL18 CTSH AKAP13 PLEK CMC2 RASAL2 FOXM1 HAGH ETFB TMEM176B IER3 GADD45GIP1 UBALD2 PNPLA8 OLR1 SELENOS SGO2 HLA-DRB1 RAB31 CAMTA1 NOP9 NPDC1 CHEK1 RPA2 DDX24 VPS28 HSPA4 CYBA CHD1 MRPL34 C1QB RALYL KHDRBS1 AP1B1 LANCL1 HNRNPF LST1 PARK7 C21orf58 TAFA4 RNASE6 POLR2I CDC25C CDK1 LGALS1 TFAM RSRP1 ALDH2 NAPA KIF2C ACTR3B PARP11 DAB2 RBM3 DUSP11 FKBP5 FBXO5 CCL20 EPB41L2 KIF20B PREPL CREG1 MYL12B KRT10 AIF1 LEMD1 KDELR2 NEUROD4 SRPK2 KCNK1 ONECUT2 CCDC107 BSG ZFYVE21 UXT PLA2G4C RWDD1 MYEF2 PRELID1 MZT2B RRM2 ANXA1 ENO1 C1orf122 DCP2 NFE2L1 NDUFA11 NEIL3 PLA2G7 PAK3 APOLD1 GNGT2 ZIC1 TRIM28 DDX27 FGL2 IDH1 A2M ABCD4 EIF3D TMEM14A RBM22 CDC27 RIOK3 IFT88 DNTTIP2 LUC7L3 GYPC HLA-DPA1 JMJD6 SRP14 SCG3 TLK1 P2RY1 TMED10 CD200 NCAPD3 CCT2 CABP5 SPINT2 SERGEF MAPK10 CDC20

Column: NIHMS1525286-supplement-Sup_Table_4.xlsx-G4-2-gene
Caption: both tumor cell clusters, and non-tumor cell clusters (i.e., endothelium, monocytes/microglia, lymphocytes) (Extended Figure-6, **Supplementary Table 4**)
Genes (2071): HLA-DQB1 RPS4Y1 NUF2 NFKBIZ CDCA4 ATAD5 HBEGF CBX1 ARHGDIB CDC37 ARHGAP11A RPL34 DGKE EPS8 RTBDN FGF14 SNX5 RRBP1 UBXN1 LAP3 MAZ RPL21 QSER1 MYL6 ACTR2 PIM1 CENPW EI24 PKM GAS2L3 BRCA2 MACROD2 ZRANB2 LAMTOR2 APOC1 AZI2 MAP3K8 HLA-DRB1 PCBP1 SEPHS2 RPL22 ARPC2 ENDOG PDCD4 SCN3B GOSR1 PSPC1 CEBPB COQ10B CPVL GPM6B PLD3 TRA2A ATP5ME CHN2 CD53 TOB1 CCT6A ATXN7L3B PSD3 FAM114A1 SRSF2 CYCS MTDH HNRNPA2B1 RUFY3 CLIP1 CXCR4 CCNB1 PSMG2 FKBP5 DNAJC3 TUSC3 ETF1 ENTPD1 KRT19 TNF ATAD2 ZNF43 PLPPR4 TSPAN5 TMCO1 TRAPPC3 KLF6 GAPDH ITGB1 H2AZ2 TMEM50A PIMREG HSPA1A DOK5 MCM7 MAP4K4 NDUFA5 ATF3 TSPAN14 DUSP1 EID1 NLRP1 HSPH1 HLA-DPA1 PDIA6 CHMP4A IMPG1 TCEAL1 GAA POGZ NDUFA3 ANP32B CPAP TNFAIP2 ROGDI CLU ATP6V0A1 CCNT1 NMT1 MLF1 RPL9 LENG8 SYNCRIP DLX5 PBK DDX3Y CLIC1 TLK1 JUN PCLAF TMEM59 MT3 CCL3L1 RSRP1 MBNL2 RPL39 ARL6IP1 DENND11 MSMO1 DNAJB9 IFNGR1 HELLS RPL36 LILRB4 YME1L1 RPL37 CRYBG3 RPS19 RNF181 MCM5 BAZ1A CDC42 CD99 RNF7 MXD1 CCL3 COX7C OLR1 PPP1R11 USH2A ZC3HAV1 GINS2 TBXAS1 ENY2 INSIG1 SPG21 PPA1 MELK MT-CO2 CTNNB1 TSC22D1 RPL27A SRCIN1 PFDN5 TACC3 PARPBP FAM133B CCNB2 TOP1 ARL13B MIS18BP1 TAFA4 CD63 YWHAH SH3BGRL RELN ARF4 CADM2 SRSF5 UQCRB MEST PRIM1 TULP1 CEBPD ERP29 AKAP7 DDIT3 GTSE1 KIF4A C17orf67 TGFBI ACSL1 MPP3 TSPYL1 SGK1 CDKN2C HES4 S100A4 S100A10 MAP9 WAC CCT3 TYROBP TRIM44 CA4 ARPC4 PIGP MTSS1 KIF5C TSPAN7 VDAC3 ZNF385A MGST3 IFI27L2 ACSL6 PPP4C C1GALT1 TMEM123 APRT CLCN3 TMED10 C1QA ATP5MJ UXT SOBP CDC42SE1 SS18L2 PARP1 TFDP2 PDIA3 RHOB CEP41 HMGB3 SERF2 MEF2C KRIT1 MS4A7 ITGB2 SAT1 LAPTM5 H2AC6 RPL4 LMO7 WDR54 PNMT NFKB1 PPP1R12A KNSTRN LMNB1 BNIP3L COX7B RPL6 RHBDD2 ESYT2 RPL10 KIF21A COX6B1 ATCAY GPATCH8 NHP2 TAX1BP1 AMD1 TSPYL2 NIPBL TGOLN2 MRPL34 NDUFB1 ACLY RBX1 GDI2 CENPK TALDO1 A2M C1QB TERF2IP KIF5B CDK14 MZT1 MT-CO3 MRPL54 CKAP5 ATP6V0B CCT2 CD59 FHL1 DNAJB11 RBM22 CDK1 DAB2 DNAJA1 CHD1 ADM MGST2 SSR3 IRF1 TMEM9B CCNA2 RPS28 NISCH YBX3 ELSPBP1 NOL3 SIVA1 PTGES3 MAP4 RBMX RIOK3 MOCS2 MAGEH1 UBALD2 REV3L ACTR3B GNGT2 ARL4D FKBP4 C1D NDUFAF3 ILF2 CTSD FOXM1 KCNK1 ACTG1 MTNAP1 CD37 RBM25 NAA38 ATP1A3 SH3BP5 HLA-DRA IFT88 CDKN1A CCND2 MORF4L1 STX4 H2AZ1 CEP70 EIF4A3 SELENOT MZT2B RBIS GPR155 CCNL1 PRELID1 TOP2A STIP1 RPLP0 FOSB CCAR1 BAG1 CRYAB RPL19 TANK ZFP36L1 PCSK1N SFT2D1 PNPLA8 SNRPB FABP7 PRR11 NEK2 IMPDH1 SPOCK1 CDC20 CHCHD10 B2M RPL15 RPS3 DDX3X SMARCA2 JMJD1C PRNP BARHL1 ATP1B2 TMEM132B RNF150 B3GAT2 CNIH4 PCBP4 PRDX3 SRSF7 RAB2A RPS9 SUCLA2 SKP1 CTSH POLE4 CCL4 PHACTR2 HEXA RIPOR2 CDCA8 CD14 SERGEF PSME1 SCG2 CAMK1D TSLIG2 FXYD5 DDX18 LY86 CCDC47 ATP5F1D EVI2A LBR ANLN TFAM ORC6 NR1D2 MLLT11 ARHGAP18 ENSA BTG3 SRGAP3 GADD45B NME3 NAP1L3 PRC1 RPL10A LUC7L3 CLSPN ORMDL1 HYLS1 RIMKLB XTBD1 TCF4 NPDC1 CADM3 NCAPH PARK7 TMEM208 GNAI2 DIAPH3 SQSTM1 UTP6 KIF5A PCDH17 LMAN2 ALKBH7 VDAC1 RGS17 MALSU1 ATP1B3 KLF2 TENT4B CACNA2D1 CPNE3 DDX27 TK1 ZMYM1 CNDP2 SNRPD2 CXCL8 RPS16 MNDA CFAP97 RNF130 GLUL FOXN3 RPS7 SAMSN1 HSPA9 HLA-DPB1 TMOD2 NSD2 FABP5 ARHGAP29 MKI67 MDK RSRC2 HMGB1 ID2 ATP5MC3 MT2A PYCARD TMEM14A TBR1 IFRD1 PRUNE2 DBI CKLF HLA-B YWHAG PKIA HMOX1 CAPZA1 NAMPT RFC3 TMEM258 TM2D3 MNS1 SDHB MYL12A SMDT1 VAMP8 PRCD LAPTM4B ARHGAP5 STMN4 SYT4 ISG15 EIF4A2 ATOX1 UNG SPDL1 SELENOS FAM3C RPRM RPS14 ASPHD1 NKAPL SUB1 SH3GL3 ARID5B PHF3 STAT3 EIF4A1 MPC2 ANKRD12 TBCA CKB MT-CO1 HNRNPDL CIB1 BUB3 HAVCR2 RASGEF1B C1orf54 EIF3F SRP14 LSM3 RPSA BEX4 TBCB GPX1 EIF1 NFIB CXCL16 DCTN3 CENPU COX16 KNL1 TPMT KDM6B C1QTNF4 KPNA2 S100A6 MT-ATP6 LAMTOR1 CENPF AKIRIN2 CAMK2N1 RWDD1 USP3 PEBP1 CDK5RAP2 XPO1 FXYD6 RAB7A TPI1 RPL36A VPS29 MAFF NOSIP MRPL18 BRIP1 TNFAIP3 PCBD1 NOVA1 IGSF6 TMEM14C AP2M1 RHOBTB3 LYRM1 MEF2A TMEM97 RPS24 ZNF326 OIP5 UBE2H SLC25A6 SSBP3 CTSF SEZ6L COX8A BEX3 RPS18 RPL17 ZSWIM6 CSRNP3 CRY1 PGK1 TMX3 SDS PTPN13 BRD8 CD68 TOMM7 RPS4X MRPS7 EMC7 BAZ1B SEC62 CD300A GNB5 CRADD SNU13 ZC3H13 APOE C1orf52 JMJD6 PRDX2 TMEM219 RPS26 SYPL1 ARL4A PSME2 CNTLN PPT1 SMIM7 TACC1 PDC UBE2L6 NOAZFP ENO1 OXLD1 IGFBP2 RACGAP1 TLN1 DCXR ANAPC16 DEPDC1 SGO2 ISCU DGUOK SYNJ2BP KIFAP3 H2AC20 NEUROG1 HLA-A PRELID3B WDR13 SOX11 RTN4 COMT PEG10 SELENOM PCLO SLC16A3 NAP1L5 TAGLN2 NDUFA1 RALGPS2 RPL22L1 LSP1 FZD1 COPS7A HDAC2 DDX24 ABHD3 TUBA1A KBTBD2 ID1 TSPYL4 SMARCA1 PGRMC2 CTSZ NR1D1 MGAT1 PPP2CA KRT10 TMED2 IFITM3 RNASE1 PTGS2 CMPK1 RFK RCAN3 SELENOW ZNF273 BEX5 EEF1B2 RRM2 SYNGR2 NFE2L1 RPS27A PTMS YTHDC1 SRSF1 CYBA UBB BEX2 ATP13A3 AK1 NSG2 SLC35H1 CDKL3 RHOA ADD3 NICOL1 VRK1 POLR1F PCP4 NEDD8 SOX4 RPL23A WDR45B MTPN CTTNBP2 TSR2 CBX6 TIAM1 FGL2 TAC1 LAPTM4A UQCC2 RNASEH2A TXNDC12 KLC1 DNPH1 LIG1 ARPC1B HIGD1A IL1B GRB2 RPS29 IFI6 PEA15 SNAP25 AKR1A1 PCM1 CFD PEG3 FOS CSTB MAD2L1 ARF1 ELOB ZNF91 KIF20B HSPB1 GADD45GIP1 CD47 JUNB RHOG DPM1 PHYHIPL RPS10 MLEC MAK H4C3 CTSB LYN PSMA1 HADHA CAMK2B ITM2C STK17A TSPO H3-3B EIF3G GUK1 NFKBIA EID2B CHMP4B GPR162 UFL1 PTPRD EFHC1 RBFOX1 CELF2 MT-ND5 SLC22A17 TOPORS RPS11 BZW1 KHDRBS1 MRPS6 MOK C19orf53 ZNF462 ATP5IF1 SNX2 ATP6AP1 STMN1 VPS28 KDELR2 PPIL1 KLF10 NDUFB2 AHI1 H1-3 BIRC5 TMEM256 LYPLA1 ONECUT2 C3 TRMT112 C3AR1 PLA2G7 EIF3H CHTOP CSRP2 ASTN2 BAG3 NINJ1 SLITRK6 SKAP2 CLK1 TM2D1 ABHD14A TTC8 DNTTIP2 UBL5 NCAPD2 ADAM28 KIFC1 KTI12 SH3BGRL3 DACH1 CCDC85B CDC25C RMI2 FCGR2A DIRAS3 NDUFC1 CCPG1 INSM1 CAMK2G NPL DDX55 MCL1 SAP30 TNRC6C RPL13A CABP5 ZIC1 SLC2A3 KIF15 EPB41L2 TMED9 EIF3K LMNB2 MOB1A ATP5F1A BTF3 VCAN BRI3 LRRFIP1 NFKBIE NPAS4 AHSA1 NUDCD2 PRDM1 ECHS1 DDOST C15orf61 RAD23A GPX4 SLIRP C1orf162 RPL7 RPLP1 PSMD14 HERPUD1 TIMP1 DNAJB6 PLTP DZIP3 ABCA1 NPC2 DYNC2I1 SELENOH BCAP31 ESCO2 CCDC34 UBE2R2 ZNG1A AURKA APOLD1 NOP53 HSPE1 ATP1A1 SUZ12 FAM171B SLC25A33 ARMCX3 VDAC2 ATP5PB MSI2 SP100 UGCG RILPL2 PPIB SNX10 APBA2 FAM50B MTHFD2 METTL23 MT-ND3 CAST GPR137B YPEL2 MAP1B UFM1 HINT1 RPS27 RORA RPL8 CADM1 MANF CD55 IGSF10 HSPA1B DNAJC2 TSC22D3 FOSL2 CXXC5 IFT57 CISD2 CNTN1 CNBP GNB3 MARCKSL1 CFLAR LYZ ICAM1 CNTRL ZNF711 ATP6V1H PPP1CC CALM1 PLXDC2 HLA-C ATP6V1F TUBB2A LIPA RAP1A NUSAP1 PMAIP1 TYMS CLUL1 SYNE2 CASP4 ARHGAP11B IFITM2 IQGAP1 MAPK10 MAFB MS4A6A GMNN AKR1B1 CENPL MRFAP1 P4HB RSBN1L GABARAPL2 NENF RTCA RPN2 NUCB1 ZFAND5 LDHB PRPF38B RPL35A YY1 N4BP2 ST13 RND3 EN2 GNG2 PRDX6 SLC38A2 ANKRD37 SLC25A4 TPM3 CANX HDGF HLA-E ZNF844 HSPA4L SEC11A SNCA CEP97 GADD45G HSD17B11 MKKS TTK NPM1 CIP2A GNG13 NUDC LEMD1 IRF3 UQCC5 ACTR3 ANXA2 ATP5F1E RGS10 PNMA1 FBXO9 NOP56 SPINT2 CCP110 GADD45A NFKBID GTF3A DAB1 PLXDC1 CENPN TRPM3 MT-ND1 ERG28 UBE2T RPS12 CDH2 HIGD2A BUD31 SPINK4 MESD SYT1 HMMR GPSM3 REEP5 KIF2C DUT KRAS RFC2 XBP1 CAPG ELOC HEXB CENPH ARB2A TCEAL5 CLEC7A PCBP3 FXR1 CNGB1 PLAUR SMS MS4A4A BCL2A1 CALR CD74 PAK3 SUPT20H CELF4 RNF13 REL ATP1B1 GEM SAR1A UBE2B BCAS2 CCL20 COX5A MRPS18B LAMP2 ID3 CPNE6 CYRIB ARLN YWHAZ RAB3IP DPYSL2 DRAXIN CAPZB GPR183 NUDT16 OS9 DMAC1 ANXA5 RSPO3 SET RHO GABARAPL1 GJC1 NEUROD1 ALDOA ADORA3 TLCD3B ACP5 RGS2 ING3 SERPINF1 CLSTN1 CARD16 CLEC2B SOD2 HJURP SYT11 TMEM244 RABGAP1L TTC9B RPH3A IDH1 SRGN RPL11 DDIT4 PRKCB EEF1A1 DEPDC1B SLC25A3 NOP58 HLA-DRB5 MT-ND2 UNC119 SMPDL3A MTERF2 ZFYVE21 CD81 PPP1CB POMP PPP2R2B EIF4B ITM2B MPP4 H2AJ TMEM233 YPEL5 TMBIM6 CEP135 RPL7A CPM NEUROD4 BTG1 LAMTOR5 CWC25 MT-ND4L CFL1 RPL5 MKNK2 NREP MSR1 NUCLEOLIN FCGRT DNAJA4 P2RY1 RAD51AP1 RPL12 RPS6KA5 GOLIM4 NUDT1 PHF20L1 PCNA SRRM3 COXFA4L3 KMT2E DPYSL3 JUND BST2 SDCBP NAXE CC2D2A TCEAL3 TTC19 SMC4 NRN1 CD164 LTN1 SERPINH1 SYP TMSB10 GSTO1 AKAP12 SORBS2 IDS TROAP GNB1 PTPRE SOD1 PPP3CA DDB1 NR4A2 USP1 WTAP MICOS13 CALHM6 GRIA2 CHMP2B DAZAP2 CALM3 ERRFI1 TCP1 DSN1 MKRN1 KDM5B LHFPL6 TMEM11 TOMM20 UBL3 TBCC MAML2 PHAX MAML3 PDE4B MYDGF DAP3 HSPA5 MICOS10 CWC15 IRF8 PREPL SLC40A1 ABL2 GAP43 SPCS1 MRPL33 THSD7A C21orf58 DRAP1 MFSD1 OSTF1 TCEAL6 SST SAP18 FAM114A2 RPS3A GSPT1 LGALS1 ZWINT MMD DDRGK1 SNCAIP PFN1 PCBP2 SRRM4 MRFAP1L1 ELOVL5 CNRIP1 WBP2 YBX1 VSIR DNAJC15 G2E3 TRIM28 ASPM NFE2L2 ASS1 TMSB4X WASF2 FBLN1 OST4 DEK FAM111B RPL26 TXNIP DCBLD2 UBXN4 SELENOK LPAR6 ALOX5AP ATP5MC1 PSMC3 RPL14 CSTA ACYP1 CASP1 CKAP2L MRLN CCT5 SMIM30 SPCS3 ELL2 RGCC CALCOCO2 IER3 PHF19 TCEAL2 FRMD4B RPS21 RPL18A NABP1 PLEK LAMP1 MYL12B MT-CYB CNPY2 DDX39A RPS25 CDC42EP3 ODF2L PCMTD2 CD83 EVI2B CCDC88A RAD21 FAM111A LRRC23 COX6C BUB1B SARAF CCDC18 UBE2D3 NKRF PIK3IP1 TXN AURKB RPS6 PABPC4 RTKN2 MAP2 VCF1 NR4A1 APOC2 GLIPR1 SLFN13 STX3 RAB20 DTYMK CD44 NBEAL1 CMTM6 RPL29 PHIP FAM162A RPL24 CREG1 MAN1A2 FOXP2 TMEM176B PDCD2 VMP1 NOL7 SOX9 CD86 CNIH1 PODXL2 DNASE2 BAZ2B MAPDA PTPRR CHRM3 COPS8 NANS FOXN4 AIF1 PRL CKAP2 SHPRH SLTM CROT C9orf72 MGAT4A ARRDC3 COX17 RPS15 EEF1D SLC20A1 MAOA RTN1 SCML1 RAX2 MT-ND4 CMC2 MIF TRIM24 SCOC LIMS1 IMPG2 PLSCR1 ANKS1B ABLIM1 CREM EVL GNGT1 AP1S2 RTRAF FRRS1L CHURC1 JARID2 HNRNPH2 SUN2 ECT2 ATP5MG CDT1 PDE4DIP CDO1 TECPR1 PAK1IP1 TRAK2 FBXO8 SCLT1 GHITM CLIP3 FKBP1A PATJ CADPS PPP1R9A CHORDC1 DYNLL1 AIPL1 IER2 SCPEP1 GOLGA4 TAGLN3 SERINC1 GSTM3 NDUFA11 SERPINA1 ARID1A ATRX AUP1 AAK1 NFIA MED10 EZH2 HLA-DMA KHDRBS3 TCEAL7 JAK1 RPS2 DBF4 NBPF1 NME7 ARPC3 GPR34 ROM1 PLK1 SELENOP RPS15A LGALS3 NNAT LST1 FEZ1 ELOVL4 ARL6IP5 RIMS2 ZNF44 PSMC4 BEX1 GPNMB ARL5A CIPC TFRC MYEF2 WSB1 NUDT4 ELF1 ABCA5 CAMTA1 LITAF SMCHD1 SH3KBP1 TMEM230 PTPRZ1 RNH1 RPS8 ZNF331 DARS1 RAB5A PTP4A1 PPP1R15A SERP1 C17orf58 BBLN ANP32A NDE1 FANCI TENT5A ATP5MC2 GPBP1 SNCB SKIL KLF9 ECH1 PILRA TKT CLGN DYNC2I2 HSPD1 SLC39A10 OGFRL1 CHEK1 NDRG2 NDN N4BP2L2 KCNJ2 KIF20A CACYBP CUX1 CPEB4 ENGASE TMA7 S100A11 NAP1L1 LDHA OGFOD1 TUBB4B SKA2 PDS5A KIF3A ENAH NTRK3 TPT1 PRR13 BLOC1S2 RPS13 ARID2 NTM ACHE SSU72 RNF187 CLPTM1L TMEM237 SLA ELAVL3 CA10 REX1BD SACK1D MAP7 RDH12 TIMM17B C5AR1 APP ARRB2 FTH1 IVNS1ABP EMP3 HP1BP3 EIF3E NRL RNASET2 POLR2I BLCAP SMAD1 ATP6V1E1 NDUFA2 PLA2G4C SYF2 SMC3 CNP PLIN2 DCAF7 EZH1 HES6 LY96 NFIX NCOA4 SYAP1 BCLAF1 GGCT IRS2 PPP2R1A CBX5 HAGH DNAJC7 PHLDA1 TCEAL4 SETD2 WDR76 HSPA8 MT1X ELAVL4 LANCL1 RXRG GSE1 GNAT1 GRN PTMA PSMC3IP NDUFB3 VTN JPT1 SPOCK2 MCM3 CNPY3 TUBB EIF2S2 H1-2 NKIRAS2 RPL30 CKS1B C1orf122 TMEM165 COMMD6 TMX4 EIF3D PPP1R10 CALD1 COPZ1 RPS20 HIRIP3 RAC1 SOCS3 CCDC107 FYB1 C1QBP CREBRF RBM3 TAF1D CTSC RPL35 SLC7A7 PDE6G USP11 RPLP2 OAZ1 NUCKS1 RAB14 ATF6B CENPM BCL2L1 IFT20 CTBS RRAGA ZDHHC4 FBXO2 CBX3 GGNBP2 HMGN2 UBE2E3 ATP6V1B2 DDX21 COPE DDT IFI16 CD200 ERP44 SHCBP1 DYNC1I1 SRSF3 CSF2RA BLVRB MDH1 SLC1A3 FAAP20 ANXA1 CDC6 GRINA NDUFB5 COXFA4 SCG3 SLC3A2 DLGAP5 DNAJB1 RDX CRABP2 HSP90B1 LAMTOR4 HLA-DMB BBX DST BSG NEIL3 UFC1 FAM177A1 GSTP1 AXL BRK1 ENC1 BRINP1 KIF22 LPCAT1 TUBA1B MESP1 PTN GNAO1 TMEM147 BMERB1 NDUFS7 FTL RPA3 PET100 GET3 POU2F1 TCERG1 SLC25A5 TMEM59L MSN NSA2 RRM1 HPS4 AKAP13 SYNE1 GARRE1 ATP5PD RPL13 SPATS2L CDK6 ATP5F1B POLR3GL UBE2D2 RPS27L MPHOSPH9 NOP10 ZNF706 MOB4 HSPA4 RNF145 RHEB RASL11B BTBD8 G0S2 H2AX COX14 CSRNP1 TAF15 MAP3K2 CLCN4 LCP1 PSRC1 CCNG2 FSTL5 DYNLT3 ARMCX1 H2BC5 PSIP1 QKI SAG PCNP CEBPZ RNASE6 RPL36AL HNRNPR EIF6 HPCA CHD2 ZNF622 NUPR1 UQCR10 FAU TMEM178A NASP RAB31 KTN1 MAP1LC3A REXO4 TWIST1 OSBPL1A RASSF4 SERTAD1 CORO1A STMP1 VIM DUSP2 PPP1R2 HIKESHI MXD3 NRXN1 IFI30 MBNL1 LCORL RSL1D1 POLR2L HIF1A IFI27 RFWD3 UBE2C DUSP12 UBA52 C11orf58 ETV1 CD9 ZNF830 LRPAP1 PPIA ABCD4 PPFIA2 SPOP MOAP1 LY6H HNRNPF CXCL3 KCTD12 CDC27 GPSM2 PABPC1 RBM39 DCX ARL6IP6 MAP1LC3B SND1 SEC14L1 NR3C1 RABAC1 TAF7 PURA STAMBP GNG5 LRIF1 LAIR1 PNRC1 FNIP2 RPL3 NCAPG2 TSG101 SCP2 AKAP9 NDC80 TRAPPC1 NACA FSCN1 TPP1 H2BC12 SPAG16 OCIAD1 RPL23 ACTB CIRBP ZNF106 NALF1 HSP90AB1 ISOC1 HDAC9 PRPH2 VKORC1 PSAP KLF4 FBXO5 ODC1 TIMP2 PPID GET1 RAB1A DTL ASAH1 RPL41 PTTG1 SEPTIN7 CD163 MPC1 ALDH2 BHLHE22 SNAP23 SSTR2 RGS12 IGFBP5 KMT5A CXADR CEP152 ETS2 RPL31 BTG2 TAOK3 SMC2 KIF1A TPX2 ZBTB38 IL13RA2 SRPK2 HLA-DQA1 RAB3A BLOC1S1 CTSS DNAJB4 ETFB CDKN1B MIMS1 MATR3 C1QC UGP2 USP22 ATP6V0E1 SMC1A CAP1 AKIRIN1 CALM2 CKS2 DRAM2 VAMP2 LRRC38 DAXX CSF1R PIK3R1 ATP6V1G2 KIF14 CDKN3 P4HA1 RGS1 GSN PJA2 HMGB2 MORF4L2 CST3 STMN2 SSR2 RALYL DPP7 TAOK1 NMU CXCL2 POLD4 HMGN3 TMEM176A LGMN SERPINB1 DICER1 MAPT HCLS1 WEE1 ATP6AP2 CELF5 GPM6A GLRX UQCRH GPCPD1 DHRS7 SLC8A1 GSG1 IL18 ZFAND2A LSM5 LRRN3 CNGA1 ATP2B1 PRPSAP1 PAPSS1 UBC HNRNPU ARL4C CLOCK H1-4 CDCA2 FKBP2 BRCA1 ATF4 IER5 PRKACB PMP22 JADE1 RPL28 TMPO CHGB CYTIP RPL18 BUB1 PRKAR2B RPL27 GYPC SLCO2B1 AP1B1 RPL32 PDE6H CTSL IRF2BPL EIF4E CENPC COTL1 CENPA COX4I1 TMSB15A CPE AP2S1 UCP2 PHACTR1 H2BC21 FGFR1OP2 KCNH6 PFKFB3 LMO4 NAPA IFNGR2 DYNLL2 EIF1B HACD3 PLEKHB2 MERTK HCST MEIOC GNG7 TRA2B TMEM121 CIT SEZ6L2 CCNDBP1 PTPRC RACK1 CCDC181 TPM4 ETFA RAN ANP32E NRP2 MYT1L RIT2 CPLX3 BMP7 AGAP1 OSTC PPP1CA TMEM38B ARL6IP4 ARPC5 CENPE TTLL7 KIF11 SSR4 GRM8 PTTG1IP MCM6 RPL37A SYCP1 KIF23 KIF18A INTU ATP5MK ARC DPP6 UBE2S C6orf62 VAPA ENO2 MGME1 COX5B APLP2 SPP1 CHGA FCER1G DCP2 TSEN34 NCAPD3 LY6E HSPA6 SFPQ ZFP36L2 BAX HSP90AA1 SPC25 ACOT7 PDE6A TYMP NCAPG SF3B1 USPL1 CDK19 TCEAL9 HOOK1 SPAG5 PDK4 GMFG FNBP1 IFTAP CCRL2 RPS23 TNPO1 XRCC2 NDRG4 RPS5 BIRC3 HES1 RCVRN ARF3 ATP6V0E2 SH3GL2 EIF5 MRPL40 GLA SRI SGO1 CEP78 EGR1 ADIPOR1 RIC3 RP1 SPI1 SETBP1 ZNF875 CCDC59 SNX3 NRXN2 RASAL2 ZFP36 SH3GLB1
